Source: Rummagene, which extracts columns of genes from supplementary tables. Genes are given as human symbols even where the study used another organism, and not in the table's order.

Genes (1802): A2M, AAGAB, AAMDC, AARS1, AASDHPPT, AASS, ABCC4, ABCG1, ABHD6, ABT1, ACAA1, ACAA2, ACER3, ACSL3, ACSL5, ACTMAP, ACTR10, ACVRL1, ACYP1, ADA, ADAM17, ADARB1, ADD1, ADGRE5, ADGRF5, ADGRL1, ADGRL2, ADM, ADNP, ADPGK, ADPRH, ADRB1, AFAP1L1, AFDN, AFF3, AFMID, AGAP3, AGO4, AGPAT3, AGRN, AHCYL1, AHDC1, AHR, AIF1L, AIMP1, AK2, AKAP12, AKAP8L, AKIRIN2, AKR1B1, AKR1C3, AKT2, ALDH16A1, ALDH2, ALG1, ALG13, ALG14, ALS2, AMIGO2, AMOTL2, ANAPC16, ANGEL1, ANGEL2, ANKFY1, ANKLE2, ANKRD10, ANKRD12, ANKRD33B, ANKRD36B, ANKRD36C, ANKRD44, ANKRD54, ANKS1A, ANO6, AP5M1, APLNR, APLP2, APOL3, APOL6, APPBP2, APPL2, ARAF, ARAP3, AREL1, ARFGAP1, ARFGAP2, ARFGEF1, ARFGEF2, ARFGEF3, ARFRP1, ARGLU1, ARHGAP17, ARHGAP18, ARHGAP21, ARHGAP29, ARHGAP31, ARHGAP4, ARHGAP5, ARHGAP6, ARHGDIB, ARHGEF15, ARHGEF6, ARID1A, ARID4A, ARL1, ARL13B, ARMC8, ARMCX6, ARRDC2, ARRDC3, ARSB, ARSG, ASAH1, ASB8, ASXL1, ATF2, ATF7, ATF7IP2, ATG2B, ATG4B, ATG9B, ATL2, ATM, ATOSB, ATOX1, ATP10D, ATP13A1, ATP13A2, ATP2A3, ATP5MC3, ATP6V0B, ATP6V1A, ATP6V1F, ATP7B, ATP8B1, ATRN, AUTS2, AVL9, AZI2, B2M, B9D2, BABAM1, BACH1, BAD, BAIAP2, BAIAP2L1, BATF2, BAZ2B, BCAR3, BCAS2, BCAT2, BCCIP, BCL10, BCOR, BCS1L, BET1, BEX5, BIN1, BIRC6, BKGD, BLCAP, BLMH, BMPR2, BRAF, BRD8, BSDC1, BST2, BTBD10, BTD, BTG1, BTN2A1, BTN3A1, BTN3A2, BTN3A3, BTNL9, C11orf68, C15orf40, C19orf25, C1D, C1orf115, C1orf174, C1orf54, C21orf91, C2orf68, C2orf69, C3orf62, CA4, CADPS2, CALCRL, CAMK2G, CAMSAP2, CAPN1, CAPZA1, CARD10, CARS1, CASP2, CAV2, CBL, CBR4, CBY1, CC2D1A, CCAR1, CCAR2, CCDC107, CCDC124, CCDC186, CCDC32, CCDC43, CCDC68, CCDC69, CCDC71L, CCM2L, CCND1, CCNK, CCNL1, CCNL2, CCNT2, CCRL2, CCT8, CD109, CD14, CD274, CD2AP, CD300LG, CD34, CD36, CD40, CD44, CD58, CD93, CDC25B, CDC34, CDC37L1, CDC40, CDC42SE2, CDC5L, CDH5, CDK10, CDK13, CDK17, CDK5RAP1, CDK6, CDK9, CDR2L, CECR2, CELF1, CEMIP, CEMIP2, CENPC, CENPT, CEP63, CERK, CES2, CFAP298, CFDP1, CFI, CFLAR, CHCHD5, CHD6, CHD8, CHLSN, CHMP2B, CHRM1, CHST12, CHST15, CIC, CIITA, CISD2, CKAP4, CKS1B, CLASP2, CLDN11, CLDND1, CLEC14A, CLEC1A, CLEC2B, CLEC3B, CLIC2, CLIC5, CLIP1, CLK1, CLK4, CLOCK, CLPX, CMC2, CMTM8, CMTR1, CNEP1R1, CNOT10, CNOT9, CNRIP1, COA3, COBLL1, COG4, COG7, COIL, COL4A1, COL4A2, COLGALT1, COPB1, COQ10B, COQ6, COX19, COX7A2L, CPD, CPNE2, CPSF6, CRADD, CREB1, CRIPT, CRKL, CRTAP, CRTC3, CRYZL1, CSGALNACT1, CSNK1E, CSNK1G3, CSNK2A2, CSPP1, CSRNP2, CTBS, CTDSP1, CTDSP2, CTNND1, CTSB, CTSH, CTSL, CUL4A, CUL4B, CWF19L1, CXorf38, CYB561A3, CYB5A, CYBRD1, CYC1, CYP4V2, CYREN, CYRIB, CYTH2, CYTH3, CYYR1, DAAM1, DACH1, DAP3, DARS1, DCAF6, DCAF7, DCHS1, DCP1A, DCP2, DCTN5, DCUN1D1, DCUN1D5, DDB1, DDHD1, DDIT3, DDOST, DDX19B, DDX23, DDX49, DDX6, DECR1, DELE1, DENND10, DENND2C, DENND4A, DENND4C, DERL1, DESI2, DGCR2, DGKE, DGKZ, DGUOK, DHX15, DHX40, DHX58, DHX9, DIAPH2, DICER1, DIPK1B, DIS3L2, DISP1, DLC1, DLST, DMAC2, DMAC2L, DMAP1, DMWD, DNAAF9, DNAJB1, DNAJB11, DNAJC13, DNAJC17, DNAJC19, DNAJC30, DNAJC7, DNASE1, DNASE1L3, DNM1L, DNM2, DNM3, DNPEP, DNTTIP1, DOCK1, DOCK4, DOCK6, DOCK7, DPAGT1, DPF2, DPM2, DPM3, DPYD, DROSHA, DTWD1, DTX3L, DTYMK, DUS3L, DUSP1, DUSP12, DUSP5, DUSP6, DUSP7, DYNC2I1, DYNLL2, DYSF, EAPP, EBPL, ECD, ECE1, ECPAS, EDN1, EFCC1, EFNB1, EFNB2, EFR3A, EFTUD2, EGFL7, EGFR, EHBP1L1, EHD3, EID2, EIF2A, EIF2S1, EIF3B, EIF3F, EIF3M, EIF4A2, EIF4E2, EIF4ENIF1, EIF5, ELAPOR2, ELF4, ELL, ELOF1, ELOVL5, ELP2, ELP3, EMC4, EMP2, EMP3, ENG, ENPP1, ENTPD1, EOGT, EP300, EP400, EPAS1, EPB41, EPC1, EPG5, EPHA2, EPHX1, EPN2, ERCC3, ERICH1, ERN1, ERP29, ERRFI1, ESYT1, ESYT2, ETNK1, EVL, EXOC1, EXOC3L1, EXOSC2, EXOSC3, EXOSC8, EXOSC9, EXT2, EZH1, EZR, F11R, FAABTP, FAAP20, FAF1, FAM111A, FAM114A2, FAM133B, FAM13C, FAM167B, FAM193A, FAM193B, FAM222B, FAM53B, FANCL, FAR2, FARP1, FAS, FASTKD2, FBRS, FBXL20, FBXL5, FBXO11, FBXW5, FBXW7, FCHSD2, FCN3, FCSK, FDPS, FERMT2, FGD6, FGFR1, FGR, FHOD1, FKBP4, FKBP5, FKBP9, FLAD1, FLI1, FLYWCH1, FLYWCH2, FMNL3, FN3KRP, FNIP1, FOXF1, FOXN3, FRMD4A, FRYL, FSCN1, FSTL1, FUBP3, FUNDC2, FURIN, FUS, FXYD6, FYCO1, FYN, G6PC3, GAA, GABPB1, GADD45B, GAK, GALK2, GALNT18, GALT, GANAB, GATA2, GATAD1, GATD3, GBA2, GBE1, GBF1, GBP2, GBP3, GBP4, GCA, GCFC2, GCLM, GEMIN7, GGA2, GGCT, GGT5, GIMAP1, GIMAP5, GIMAP7, GIMAP8, GIT2, GJA4, GLO1, GLRX, GMFG, GNA14, GNB2, GNG12, GNG5, GNL3L, GNPAT, GOLGA1, GON4L, GPAT4, GPATCH2L, GPATCH8, GPER1, GPIHBP1, GPN3, GPR107, GPR146, GRB10, GRINA, GRK5, GSTO1, GSTT1, GTF2E2, GTF3C1, GTF3C2, GTF3C3, GTPBP1, H1-2, HAUS2, HAUS4, HAUS5, HAX1, HBS1L, HCFC2, HDAC4, HDAC7, HECTD1, HECTD4, HECW2, HELZ2, HERC1, HERC3, HERC4, HERC6, HEXA, HEXB, HEXIM1, HFE, HIF3A, HIP1R, HIVEP3, HLA-C, HLA-DQA1, HLA-DQB1, HLA-DRA, HLA-DRB1, HLA-DRB4, HLA-DRB5, HLA-E, HLA-F, HMBOX1, HMGB2, HMGN2, HMGXB4, HNRNPA1L2, HNRNPLL, HNRNPUL1, HOXA5, HSBP1L1, HSD17B11, HSPA4, HSPB8, HSPH1, HTATIP2, HTR3C, HTRA2, HYCC2, IAH1, IARS1, IBA57, ICA1, ICE1, ID1, ID2, IFI44L, IFIT1, IFNGR1, IFT52, IGBP1, IGF1R, IKBKB, IKZF5, IL15, IL18BP, IL18R1, IL4R, IL6, IL7R, ILF3, ILKAP, IMMP2L, IMPA1, IMPDH2, INF2, INPP1, INTS1, INTS11, INTS12, INTS14, INTS6, IP6K1, IP6K2, IRAK4, IRF2BPL, ISCA1, ISG15, ISG20, ISG20L2, ISOC2, ISY1, ITFG1, ITGA1, ITGA2, ITGA6, JADE1, JADE2, JAG2, JAK2, JAM2, JAM3, JKAMP, JMJD6, JMJD8, JPT1, KANK2, KANK3, KANSL3, KAT7, KATNBL1, KBTBD2, KCMF1, KCNMB4, KCTD20, KDM4B, KDM5A, KDSR, KHDC4, KIAA0040, KIAA0232, KIAA1217, KIAA1549, KIF1B, KIFBP, KIT, KL, KLF4, KLHDC3, KLHDC4, KLHL20, KLHL36, KLHL42, KLHL5, KMT5B, KNOP1, KPNA1, KPNA3, KPNA5, KYAT3, LAMP1, LAMTOR3, LAP3, LASP1, LBH, LBR, LCMT1, LDB2, LDOC1, LEPR, LEPROT, LETMD1, LGALS1, LGALSL, LGMN, LHFPL2, LIMD2, LIMK2, LIMS1, LIMS2, LMAN2, LMF2, LMO2, LNPEP, LONP2, LPAR6, LPCAT3, LPGAT1, LRCH3, LRIG2, LRRC32, LRRC47, LRRC57, LRRFIP2, LSM7, LSM8, LTAP1, LTK, LTN1, LTO1, LUC7L2, LUC7L3, LY6E, LYL1, LYPD5, LYPLAL1, LYRM4, LYSMD2, LZTS2, MACF1, MACO1, MACROH2A1, MAD2L2, MAF, MAGT1, MALSU1, MAN1B1, MAN2A1, MANBAL, MAOA, MAP2K2, MAP2K3, MAP3K6, MAP4K3, MAPK8, MARCHF3, MAST4, MAT2B, MAVS, MBD3, MBNL1, MBNL2, MBOAT2, MBTPS1, MCAM, MCCC2, MCF2L, MCM7, MCMBP, MCOLN1, MDFIC, ME3, MED13L, MED21, MED29, MED8, MEF2D, MEIS1, MEMO1, MEPCE, METRN, METTL17, MFGE8, MFSD1, MGAT1, MGAT4A, MGMT, MIA2, MIA3, MICOS10, MICOS13, MICU1, MIEN1, MIF4GD, MIGA1, MINK1, MIS18BP1, MKLN1, MKNK1, MKRN1, MLEC, MLH1, MLLT1, MMS19, MN1, MOB3C, MORF4L1, MPC1, MPC2, MPDZ, MPP3, MPPE1, MPV17, MRE11, MRPL15, MRPL16, MRPL17, MRPL18, MRPL20, MRPL4, MRPL41, MRPL42, MRPL44, MRPL48, MRPL58, MRPS18A, MRPS21, MRPS22, MRPS26, MRPS28, MRPS31, MRPS6, MRRF, MSRB2, MT1G, MTAP, MTCL2, MTERF3, MTFR1L, MTG1, MTHFD2L, MTHFR, MTMR2, MTPAP, MVD, MX2, MXRA7, MYD88, MYH10, MYNN, MYO10, MYO15B, MYO1C, MYSM1, MYZAP, NAA25, NAA38, NABP2, NACC2, NADK2, NADSYN1, NAE1, NAGA, NAP1L1, NAPG, NASP, NAT10, NAT9, NAV1, NAXD, NBDY, NBPF11, NBPF12, NBPF15, NBPF26, NBPF9, NCALD, NCBP1, NCK1, NCKAP5, NCLN, NCOA1, NCOA2, NCOR1, NCOR2, NCSTN, NDEL1, NDFIP1, NDFIP2, NDRG2, NDRG4, NDUFA2, NDUFA9, NDUFAF1, NDUFAF7, NDUFB3, NDUFB5, NDUFB8, NDUFB9, NDUFC1, NEK2, NEK3, NEK9, NELFCD, NEMF, NEMP2, NEO1, NF2, NFAT5, NFATC2IP, NFE2L1, NFIB, NFIC, NFIL3, NFKB1, NFU1, NHLRC3, NIBAN2, NIPBL, NIPSNAP3A, NISCH, NIT1, NIT2, NKAP, NKIRAS2, NKTR, NLRC5, NME6, NMT1, NOC2L, NOD1, NOL11, NOSIP, NOSTRIN, NOTCH4, NPIPB11, NPIPB12, NPR1, NQO1, NQO2, NR3C1, NRBF2, NRBP1, NREP, NRF1, NRN1, NRXN3, NSD1, NSMCE1, NSMCE2, NT5C3A, NT5C3B, NT5E, NTHL1, NTMT1, NTRK2, NUDCD1, NUDT5, NUFIP2, NUMA1, NUMB, NUP107, NUP214, NUP58, NUP88, NUP93, NUP98, NXF3, NXPE3, NXT1, OAS2, OGA, OGDH, OGFR, OGFRL1, OGT, OLFML2A, OPHN1, OPTN, ORC4, OSBPL2, OSMR, OSTM1, OTUB1, OTUD1, P2RY1, P4HA1, PA2G4, PACS2, PAF1, PAK4, PALM, PALM2AKAP2, PALMD, PAM, PAN3, PAPOLA, PARK7, PARP14, PARP6, PARP9, PAWR, PAXX, PBRM1, PCDH12, PCGF3, PCGF5, PCID2, PCNA, PCNX1, PCTP, PDCD1LG2, PDCD7, PDE4B, PDE8A, PDGFB, PDIA4, PDK3, PDS5B, PDZD11, PELO, PER2, PEX11B, PEX13, PEX2, PEX26, PEX39, PFDN4, PGP, PGS1, PHACTR1, PHACTR4, PHB1, PHC3, PHF20, PHLDA3, PHLDB1, PHLDB2, PHTF1, PHYH, PIAS3, PIBF1, PIGC, PIGG, PIGP, PIGQ, PIK3IP1, PIK3R1, PILRB, PITPNM2, PKIG, PKN2, PKNOX1, PLAUR, PLCB1, PLCB4, PLCE1, PLD2, PLGRKT, PLK2, PLK3, PLLP, PLOD1, PLRG1, PLSCR1, PLXND1, PMF1, PNISR, PNKD, PNMT, PNO1, PNPLA6, PNPT1, PODXL, POFUT4, POGZ, POLD4, POLDIP3, POLE3, POLR2I, POM121, POMT1, PON2, POP4, POP7, POU2F1, PPARGC1B, PPFIA3, PPFIBP1, PPID, PPIH, PPIP5K2, PPM1B, PPM1K, PPP1CA, PPP1R12A, PPP1R12C, PPP1R13B, PPP1R7, PPP2CB, PPP2R1B, PPP2R2D, PPP2R5B, PPP3CC, PPP4R1, PPP4R3A, PPP4R3B, PPWD1, PRADC1, PRCC, PRDX2, PREB, PRICKLE1, PRKAR2A, PRKRIP1, PRPF18, PRPF38B, PRPSAP1, PRR14L, PRRG1, PRRG3, PSMA1, PSMA3, PSMA5, PSMA6, PSMB10, PSMB5, PSMB6, PSMD1, PSMD14, PSMD5, PSMD6, PSMD8, PSME4, PSMG1, PSMG3, PSPC1, PTAR1, PTDSS1, PTGR1, PTPN11, PTPRG, PTPRM, PTRH2, PTS, PUM2, PVR, PWWP2A, PYCR2, RAB10, RAB28, RAB29, RAB33B, RAB3GAP2, RAB5C, RAB8B, RABEPK, RABGAP1L, RABIF, RAD1, RAD51C, RAD52, RAE1, RAF1, RAI2, RALA, RALGAPA2, RALGAPB, RAMP2, RAMP3, RANBP10, RANBP3, RAPGEF2, RAPGEF3, RAPGEF4, RAPGEF5, RAPH1, RARA, RARS1, RARS2, RASIP1, RASSF1, RASSF4, RBBP5, RBBP8, RBIS, RBL2, RBM10, RBM19, RBM26, RBM33, RBM42, RBM45, RBMX2, RBPJ, RCOR3, RDX, RELA, REPIN1, RERE, REV3L, RFC2, RFWD3, RFX3, RFX5, RFXANK, RGCC, RGMB, RGS12, RGS5, RHBDF1, RHBDF2, RHOG, RIC1, RICTOR, RIF1, RIGI, RIN2, RIN3, RLF, RMC1, RMND5B, RNASE1, RNASEH2B, RNF11, RNF115, RNF138, RNF14, RNF144A, RNF144B, RNF145, RNF170, RNF181, RNF38, RNF8, RNPEP, ROBO4, RPAP2, RPIA, RPL7L1, RPP14, RPRD1A, RPS19BP1, RPS27L, RPUSD3, RREB1, RRP36, RRP8, RSAD2, RTCA, RTL8C, RTN4, RTP4, RTRAF, RUFY2, RXFP1, RXRA, RYK, SAMM50, SAP30BP, SAP30L, SAR1B, SASH1, SAT1, SBF2, SCAF1, SCAF11, SCAF4, SCAMP1, SCAMP2, SCAPER, SCARB2, SCNM1, SCRN2, SCUBE1, SCYL1, SCYL2, SDAD1, SDC3, SDE2, SDF2L1, SDR39U1, SEC14L1, SEC16A, SEC23B, SEC23IP, SELENBP1, SELENOF, SELENOS, SEMA3C, SEMA6A, SENP5, SENP7, SEPHS2, SEPTIN10, SERPINB1, SERPINB6, SERPINB9, SETBP1, SETD2, SETD4, SF3A3, SF3B1, SFT2D1, SGMS1, SGSH, SH2B3, SH2D3C, SH3BGRL2, SH3BP2, SH3D19, SHFL, SHROOM2, SIAH1, SIGMAR1, SIK3, SIPA1, SIPA1L1, SIRT1, SIRT7, SKA2, SLC11A2, SLC15A3, SLC16A5, SLC25A16, SLC25A28, SLC25A36, SLC25A44, SLC25A46, SLC2A3, SLC30A5, SLC35A1, SLC35A5, SLC35B1, SLC35C1, SLC35G2, SLC39A10, SLC39A11, SLC39A9, SLC41A1, SLC44A1, SLC48A1, SLC4A1AP, SLC60A1, SLC6A4, SLC9A8, SLCO2A1, SLCO2B1, SLF1, SLF2, SLFN11, SLPI, SMAD5, SMAD6, SMARCA1, SMC2, SMC3, SMC5, SMG1, SMG5, SMIM12, SMIM7, SMU1, SMURF1, SMURF2, SNAI1, SNAP23, SNAPC5, SNAPIN, SNF8, SNN, SNRPA1, SNRPC, SNX19, SNX27, SNX29, SNX5, SNX6, SNX7, SORBS1, SORBS3, SORT1, SOX13, SP100, SP110, SP3, SPAG9, SPATA13, SPDYE18, SPDYE2B, SPDYE5, SPEF2, SPEN, SPG7, SPIN1, SPNS2, SPOCK2, SPOP, SPPL3, SPTAN1, SPTBN1, SREK1, SRGAP1, SRGAP2, SRPK1, SRPK2, SRSF11, SSH1, SSH2, ST3GAL1, ST3GAL2, ST6GALNAC3, ST8SIA6, STAG1, STAMBP, STARD13, STARD7, STAT1, STAT2, STAT3, STAT5A, STAT6, STC2, STEEP1, STIM2, STK10, STK3, STMP1, STX12, STX2, STX6, STX7, STXBP1, STXBP6, STYXL1, SULT1A1, SULT1A2, SULT1C4, SUMF2, SUN1, SUPT20H, SUPT5H, SVBP, SYAP1, SYDE1, SYMPK, SYNE1, TADA3, TAL1, TANC1, TANK, TAOK2, TAPBP, TASOR, TBC1D17, TBXAS1, TCEA2, TCEAL3, TCEAL9, TCERG1, TCF12, TCIM, TCP11L2, TEAD2, TECPR1, TEK, TENT2, TERF1, TERF2, TEX10, TFRC, TGIF2, TGS1, THAP1, THAP4, THAP5, THBD, THOC2, THSD1, THUMPD3, TIA1, TIAM1, TIE1, TIMM10B, TIMM17A, TIMP3, TLE2, TLE4, TLE5, TM2D1, TM2D2, TM9SF2, TMBIM4, TMC5, TMCC3, TMEM100, TMEM101, TMEM106B, TMEM108, TMEM125, TMEM138, TMEM140, TMEM150C, TMEM161A, TMEM165, TMEM167B, TMEM168, TMEM175, TMEM176B, TMEM18, TMEM184B, TMEM208, TMEM218, TMEM219, TMEM223, TMEM263, TMEM37, TMEM39A, TMEM43, TMEM63A, TMEM87A, TMEM87B, TMEM88, TMEM94, TMSB15A, TMUB1, TMUB2, TNFRSF1B, TNFRSF4, TNFSF10, TNIP1, TNR, TNS3, TOGARAM1, TOMM22, TOPBP1, TOR1A, TOX2, TP53BP2, TPD52L2, TPM1, TPRKB, TRAF3IP2, TRAF6, TRAPPC10, TRAPPC2L, TRAPPC3, TRIM16, TRIM22, TRIM24, TRIM38, TRIO, TRIP12, TRIP4, TRPC4AP, TRPM4, TRUB2, TSEN15, TSLIG1, TSLIG3C, TSPAN18, TSPAN31, TSPAN7, TSTD2, TTBK2, TTC1, TTC14, TTC17, TTC19, TTC21A, TTC28, TTC9C, TTL, TTPAL, TUBG1, TUG1, TUT7, TVP23B, TXNIP, TXNL1, TXNL4B, TYK2, TYW3, UBA3, UBA7, UBAP1, UBE2F, UBE2G1, UBE2J2, UBE2Q1, UBE2R2, UBE4B, UBLCP1, UBQLN1, UBR1, UBR2, UBR4, UCKL1, UEVLD, UFD1, UFL1, UFM1, UFSP2, ULK1, UNC13B, UPB1, UPF2, UPF3A, UQCC3, UQCC5, UQCRC1, UQCRHL, URGCP, USB1, USP13, USP34, USP36, USP40, USP42, USP47, USP8, UTP11, UTP18, UTP20, UTRN, UTY, UXT, VAMP3, VAMP4, VAMP8, VAPB, VASH1, VDAC3, VEGFC, VEZT, VIPR1, VKORC1L1, VPS13A, VPS13D, VPS18, VPS26C, VPS36, VPS4A, VSIR, VTA1, VTI1A, VTI1B, VWF, WAPL, WARS1, WASHC2A, WASHC2C, WASHC4, WBP1L, WDR20, WDR37, WDR41, WDR45, WDR45B, WDR77, WFDC1, WIPI1, WRAP73, WRN, WWC3, XAF1, XPO6, XRCC1, YAE1, YAF2, YEATS2, YES1, YIF1A, YIPF1, YIPF2, YIPF6, YTHDC2, ZBED5, ZBTB21, ZBTB44, ZBTB8A, ZC2HC1A, ZC3H14, ZC3H15, ZC3H4, ZC3HAV1L, ZCCHC7, ZDHHC24, ZDHHC3, ZEB1, ZEB2, ZFAND2A, ZFAND2B, ZFC3H1, ZFPL1, ZFYVE16, ZHX1, ZMIZ2, ZMYM2, ZNF106, ZNF160, ZNF195, ZNF224, ZNF24, ZNF26, ZNF264, ZNF286A, ZNF292, ZNF3, ZNF302, ZNF331, ZNF395, ZNF397, ZNF407, ZNF426, ZNF43, ZNF431, ZNF44, ZNF440, ZNF496, ZNF511, ZNF557, ZNF559, ZNF576, ZNF587, ZNF608, ZNF621, ZNF638, ZNF639, ZNF655, ZNF7, ZNF75A, ZNF76, ZNF761, ZNF765, ZNF800, ZNF814, ZNF83, ZNF91, ZNHIT1, ZNRF1, ZRSR2, ZSCAN18, ZZEF1
Column: NIHMS1624031-supplement-1624031_Supp_Tab4.xlsx-Cluster_19_SS2-Capillary
Caption: SCN7A and glutamate receptor GRIA1 suggest alveolar fibroblasts are excitable cells with glutamatergic input (**Supplementary Table 4**)

Genes (293): ACE, ACVRL1, ADGRF5, ADGRL2, ADIPOR2, ADRB1, AFF3, AKAP12, AKAP13, ANXA1, ANXA3, AQP1, AREG, ARHGAP29, ARHGAP6, ATF3, ATP2B4, B3GALNT1, BAIAP2, BAZ1A, BCAR3, BCL3, BTNL9, CA2, CA4, CAVIN2, CCND3, CD14, CD74, CD82, CD83, CD99, CDC42EP2, CDC42EP4, CDH5, CDKN1C, CDKN2B, CEBPB, CEMIP2, CFLAR, CHST2, CLDN5, CLEC4E, CMTM3, CMTM8, CNN3, COBLL1, COL4A2, CPM, CSF1, CSF3, CUL4B, CX3CL1, CXCL1, CXCL8, CYP3A5, CYRIA, DDX3Y, DENND2B, DISP1, DLGAP4, DNAJB1, DNAJC1, DOCK9, DST, DUSP6, EDIL3, EDN2, EDNRB, EFNB1, EGFL7, EMCN, EMP2, EPAS1, ESAM, ESYT2, ETS1, EXPH5, F2RL3, FAXDC2, FHL1, FKBP5, FLT1, FMNL2, FNBP1L, FOSB, FOXF1, FRY, FSTL3, FZD4, GALNT18, GAS2L1, GATA2, GBP4, GNAI2, GPX1, GPX3, H1-10, HECW2, HFE, HIF3A, HLA-A, HLA-B, HLA-C, HLA-DPA1, HLA-DQA1, HLA-DQA2, HLA-DQB1, HLA-DRA, HLA-DRB1, HLA-DRB5, HLA-E, HOPX, HPGD, HSPA1A, HSPB8, IBA57, ICAM1, ICAM2, ID3, IER2, IER5, IFNGR1, IL15RA, IL32, IL33R, IL4R, IL7R, INPP1, IRAK2, IRF1, ISG20, ITGA1, ITGA10, ITGA3, ITGA5, ITM2B, ITPRIP, JAK1, JAM3, JUN, KIAA1217, KIAA1549, KLF2, KLF3, KLF6, KLF7, KLF9, LAMA5, LHFPL6, LRRC32, LRRC8A, LSR, LUZP1, MARCKS, MBOAT2, MED24, MEF2A, MIDN, MIER2, MKLN1, MTSS1, MXD4, MYADM, MYLIP, MYLK, MYO6, NCALD, NCOA3, NEDD9, NEK3, NES, NFIC, NOTCH4, NTN4, NUAK2, OPHN1, PAK4, PALD1, PAPSS2, PARP14, PCDH1, PCDH12, PDE4B, PDGFB, PDLIM1, PECAM1, PHLDA1, PHLDB1, PIK3IP1, PIM3, PLAGL1, PLAU, PLEKHG1, PLIN2, PLXNA2, PML, PPP1R15A, PPP3CC, PREX1, PRKCE, PRX, PXDN, PXN, RAPGEF5, RASAL2, RBMS1, RCSD1, REEP3, RGCC, RHOB, RNASET2, RNF115, RNF213, ROBO4, RPN1, RRAS, RRBP1, RSRP1, RTN4, RYBP, S100A3, S100A4, S100A6, S1PR1, SAMD9L, SASH1, SCGB1A1, SCGB3A1, SEC14L1, SERPINB1, SERPINB6, SERPINE1, SGK1, SH2D3C, SH3BP5, SIPA1, SLC14A1, SLC26A2, SLC6A4, SLCO2A1, SLCO3A1, SLCO4A1, SMAD6, SMN1, SOSTDC1, SPARC, SPATA13, STARD3, STC1, STC2, STX11, STXBP6, SYNE1, SYNGR2, TBC1D8, TBX2, TBX3, TBXAS1, TCIM, TFPI2, TGFBR3, TIMP3, TINAGL1, TLE1, TMEM100, TMEM204, TMEM51, TNFAIP3, TNFRSF12A, TNFRSF1A, TNFRSF4, TNIP1, TPSB2, TSC22D3, TSPAN12, TSPAN14, TSPAN15, TUBA1A, TYMP, UBC, UBE2H, VAT1, VCL, VIPR1, VSIR, WASF2, WFDC1, ZBTB16, ZBTB38, ZDHHC14, ZFP36L1, ZNF331
Column: NIHMS1624031-supplement-1624031_Supp_Tab4.xlsx-Cluster_20-Capillary_Intermediate_1
Caption: SCN7A and glutamate receptor GRIA1 suggest alveolar fibroblasts are excitable cells with glutamatergic input (**Supplementary Table 4**)

Genes (393): ADIPOR2, ADIRF, AKR1C3, ANAPC13, ANAPC16, ANP32A, ANP32B, ANP32E, AP3S1, APOL3, ARHGAP18, ARHGEF12, ARL2, ARL2BP, ARLN, ARMCX3, ARPC1A, ARPC2, ARPP19, ARRDC2, ATOX1, ATP2C1, ATP5F1E, ATP5IF1, ATP5ME, ATP5MJ, ATP5MK, ATP5PD, ATP5PF, ATRX, B2M, BAALC, BAG1, BBLN, BCL6B, BLOC1S1, BNIP3, BRK1, BTN3A1, BTN3A3, BUD31, C1orf115, C1orf54, C22orf39, C9orf78, CALM1, CALM3, CALR, CAPN2, CAPZA2, CARD16, CARHSP1, CAVIN1, CAVIN2, CCDC25, CCDC69, CCDC82, CCL20, CCND1, CCND3, CCNI, CDC25B, CDC26, CETN2, CFAP36, CFDP1, CHCHD7, CHLSN, CHMP2A, CHMP5, CLTB, CMPK1, COMMD6, COPS9, COX17, COX4I1, COX6B1, COX6C, COX7A1, COX7A2, COX7C, COXFA4, CPNE2, CSDE1, CSTB, CYB5A, DAZAP2, DBI, DCTN1, DDAH2, DDIT4, DPYSL2, DPYSL3, DYNC1LI2, DYNLRB1, DYNLT1, DYNLT3, EEF1A1, EGFL7, EI24, EIF4EBP2, EIF5B, ELOB, EMP3, ENSA, EPAS1, EPB41L2, ERGIC2, FAM107A, FAM204A, FAU, FBXO21, FCN3, FIS1, FKBP1A, FKBP5, FKBP8, FNBP1L, FOXN3, FTH1, FTL, FYTTD1, GABARAP, GBP3, GIMAP4, GIMAP6, GMFG, GNG5, GOLGA4, GPBP1L1, GPIHBP1, GPX1, GPX4, GRK5, GTF3A, GUK1, GYPC, H2AZ2, HLA-DPB1, HLA-DQA1, HLA-DQA2, HLA-DQB1, HLA-DRA, HMGB1, HMGN2, HNRNPA3, HNRNPH3, HNRNPM, HPCAL1, HPGD, HSBP1, HSPA12B, HTATIP2, IFI27, IFI27L2, IFI6, IFITM2, IFITM3, IK, IL32, IL7R, ISCU, ITGB1, JCAD, KIF1C, KIF5B, KLHL5, KTN1, LAMTOR1, LARP7, LGALS1, LHFPL6, LRCH1, LSM3, MAFF, MAP4, MAPRE1, MBP, MED28, MKRN1, MMP24OS, MOCS2, MORF4L1, MPG, MRFAP1, MRPL33, MRPS18B, MRPS18C, MT1E, MT1M, MT2A, MTIF3, MXRA7, MYH9, MYL12A, MYL6, MYL9, MYLK, MYZAP, NAA38, NAP1L1, NDEL1, NDRG2, NDUFA12, NDUFA13, NDUFA2, NDUFA3, NDUFB1, NDUFB4, NDUFB9, NDUFS5, NDUFS6, NEDD8, NGRN, NHERF2, NOSTRIN, NSRP1, NUCB2, OAZ1, OPTN, OST4, PAK2, PAK4, PCGF5, PCNP, PCTP, PDAP1, PDLIM2, PEA15, PET100, PFDN5, PHACTR2, PIN4, PINK1, PKIG, PLGRKT, POLR2F, POLR2L, POLR3GL, POMP, PPIA, PPP1R11, PPP2R5A, PRDX5, PRMT1, PRX, PSIP1, PSMA6, PSMB9, PSME1, PSME2, PSME3IP1, PTMA, PTMS, PTP4A3, PTPRN2, R3HCC1, RAB13, RALA, RAP1A, RBM17, RBX1, RCSD1, RFLNB, RGCC, RHOA, RNF11, RNF115, RNF181, ROMO1, RPL22, RPL23, RPL27, RPL27A, RPL30, RPL31, RPL34, RPL35, RPL36AL, RPL37, RPL37A, RPL38, RPL39, RPL41, RPLP1, RPLP2, RPS11, RPS12, RPS19BP1, RPS20, RPS21, RPS24, RPS25, RPS26, RPS27, RPS27A, RPS27L, RPS28, RPS29, RPS4Y1, RPS7, RTF2, RWDD1, S100A10, S100A13, S100A3, S100A4, S100A6, SAP18, SCGB1A1, SCGB3A1, SEC14L1, SEC61G, SEC62, SELENOK, SELENOW, SEPTIN7, SERF2, SERINC1, SERPINB6, SET, SH3BGRL, SH3BGRL3, SH3BP5, SH3D19, SLC14A1, SLIRP, SLU7, SNRPD2, SNX5, SPARC, SPOP, SPTBN1, SRP9, SRSF4, SSU72, STXBP6, SUMO2, SUMO3, SVIP, SYF2, SYNJ2BP, SYNPO, SZRD1, TADA3, TAF15, TAGLN, TCEAL3, TCIM, TLE5, TMA7, TMEM100, TMEM126B, TMEM204, TMEM219, TMEM230, TMSB10, TMSB4X, TNFSF12, TNIP1, TOMM7, TPM1, TPM3, TPM4, TPR, TPT1, TRAPPC1, TRIR, TSLIG1, TSR2, TTC1, TUSC2, UACA, UBA52, UBE2E1, UBE2L3, UBE2L6, UBE2Q2, UBL5, UQCR10, UQCR11, UQCRB, UQCRQ, VAMP3, VAMP5, VAMP8, WBP11, WDR45B, WFDC1, YBX1, YWHAE, ZC3H13, ZEB1
Column: NIHMS1624031-supplement-1624031_Supp_Tab4.xlsx-Cluster_21-Capillary_Intermediate_2
Caption: SCN7A and glutamate receptor GRIA1 suggest alveolar fibroblasts are excitable cells with glutamatergic input (**Supplementary Table 4**)

Paper: PMC7704697 (part 10 of 30)
